Paper: PMC4380584
Gene lists read by software from the paper's tables and supplementary files (Rummagene). Names were converted to human gene symbols, whatever the organism studied; row order is not kept.

Column: v1.xml-Table_2-Symbol
Genes (9): TPI1, PKM, ALDOC, PGAM2, ALDOA, PFKP, ENO1, GPI, PGK1
